Paper: PMC5109294 (part 1 of 2)
Source: Rummagene, which extracts columns of genes from supplementary tables. Genes are given as human symbols even where the study used another organism, and not in the table's order.

Column: celldisc201641-s4.xls-Both_Up_1_5Down_0_67P_0_05-Unnamed_1
Caption: Click here for additional data file
Genes (236): ACR ACSL3 ADGRA2 ADGRF3 AGMAT AGR2 ANKRD29 APOD ARHGAP28 ASRGL1 ATAD3C ATP10B ATP13A4 ATP8A2 BARX2 BEND4 BOC C1orf116 C3orf80 C9orf152 CA11 CAB39L CACNA1E CACNA2D4 CACNG4 CAP2 CAPN8 CARTPT CCDC141 CCL20 CCND2 CD274 CD4 CDH23 CDH5 CENPN CERK CFHR4 CHGB CHPT1 CHRNA2 CHST1 CHST2 CNKSR3 CREB3L4 DACT1 DDC DDR2 DEFB132 DEUP1 DHRS7 DNAAF1 DNAI1 DNAJC12 DNAJC5B DSEL EFHC2 EFNB2 EIF1B ELL2 EML5 EML6 EMP3 EMX2 EPHA6 FAM110B FAM13A FAM177B FERMT2 FHAD1 FIBIN FLRT2 FOSL2 FOXD4 FOXF2 FRS3 FRY FSCN2 FST FXYD6 GALNTL6 GAP43 GCNT3 GGN GIPR GLYATL2 GNAI1 GPNMB GREB1 GRHL1 GSTA1 GUCY1A1 HEG1 HERC3 HHEX HMGCS2 HSD17B3 ICA1L ID1 IFIT2 IGFBP5 IL12A IL1RAPL1 IL36RN INPP4B JAG1 KCNA1 KCNA2 KCNS2 KIF13B KLF6 KRT14 KRT75 LAMA3 LAMP3 LFNG LIPF LRMDA LRRC31 LTBP1 MAF MAMLD1 MAPK10 MCCC2 MPP4 MT3 MUC15 MYH15 MYO3B MYO7A NAALADL2 NANOG NDP NEDD9 NKAIN3 NKX2-1 NLRC5 NPC1 NR2F1 NTNG1 NTRK2 NXNL2 PAG1 PALM PBX3 PDE6A PDLIM5 PILRA PIP5K1B PLCH1 PLEKHG7 PLEKHH1 PLGRKT PLSCR1 PMEPA1 PPM1L PRKG1 PRRT1 PRSS1 PRSS2 PRSS3 PTAFR PTGER3 PTPRH PYROXD2 RBP3 RDH11 RDX RHBDF2 RHOBTB3 RIMBP2 RLN2 RND3 RNF43 RPGRIP1 RWDD2A S100A14 S1PR3 SCNN1B SCNN1G SCUBE2 SEMA3A SEMA6D SGK1 SLC10A7 SLC22A13 SLC22A3 SLC30A4 SLC41A1 SLC45A3 SLC4A4 SOX15 SOX7 SPAG6 SPDEF SPON2 ST6GALNAC4 ST8SIA1 STAB2 STEAP1 STEAP2 STEAP4 SYTL4 TAOK3 TARP TAS2R13 TBPL1 THRB TIMP3 TMC5 TMT1B TMTC2 TNFAIP2 TNFRSF19 TNFSF4 TOX3 TRAF5 TRIM36 TSC22D3 TSNAXIP1 TSPAN12 UBE2E3 UGT2B10 UGT2B7 UTRN UTS2 VGLL4 VSIG8 VTCN1 VWA5B2 WIPF3 WNT5A ZC3H12A ZMIZ1 ZNF319 ZNF570

Column: celldisc201641-s4.xls-Both_Up_1_5Down_0_67P_0_05-Unnamed_8
Caption: Click here for additional data file
Genes (234): ACR ACSL3 ADGRA2 ADGRF3 AGMAT AGR2 ANKRD29 AOC1 APOD ARHGAP28 ASRGL1 ATAD3C ATP10B ATP13A4 ATP8A2 BARX2 BEND4 BOC C1orf116 C3orf80 C9orf152 CA11 CAB39L CACNA1E CACNA2D4 CACNG4 CAP2 CAPN8 CARTPT CCDC141 CCL20 CCND2 CD274 CD4 CDH23 CDH5 CENPN CERK CFHR4 CHGB CHPT1 CHRNA2 CHST1 CHST2 CNKSR3 CREB3L4 DACT1 DDC DDR2 DEFB132 DEUP1 DHRS7 DNAAF1 DNAI1 DNAJC12 DNAJC5B DSEL EFHC2 EFNB2 EIF1B ELL2 EML5 EML6 EMP3 EMX2 EPHA6 FAM110B FAM13A FAM177B FERMT2 FHAD1 FIBIN FLRT2 FOSL2 FOXD4 FOXF2 FRS3 FRY FSCN2 FST FXYD6 GALNTL6 GAP43 GCNT3 GGN GIPR GLYATL2 GNAI1 GPNMB GREB1 GRHL1 GSTA1 GUCY1A1 HEG1 HERC3 HHEX HMGCS2 HSD17B3 ICA1L IFIT2 IGFBP5 IL12A IL1RAPL1 IL36RN INPP4B JAG1 KCNA1 KCNA2 KCNS2 KIF13B KLF6 KRT14 KRT75 LAMA3 LAMP3 LFNG LIPF LRMDA LRRC31 LTBP1 MAF MAMLD1 MAPK10 MCCC2 MPP4 MT3 MUC15 MYH15 MYO3B MYO7A NAALADL2 NANOG NDP NEDD9 NKX2-1 NLRC5 NPC1 NR2F1 NTNG1 NTRK2 NXNL2 PAG1 PALM PBX3 PDE6A PDLIM5 PILRA PIP5K1B PLCH1 PLEKHG7 PLEKHH1 PLGRKT PLSCR1 PMEPA1 PPM1L PRKG1 PRRT1 PRSS1 PRSS2 PRSS3 PTAFR PTGER3 PTPRH PYROXD2 RBP3 RDH11 RDX RHBDF2 RHOBTB3 RIMBP2 RLN2 RND3 RNF43 RPGRIP1 RWDD2A S100A14 S1PR3 SCNN1B SCNN1G SCUBE2 SEMA3A SEMA6D SGK1 SLC10A7 SLC22A13 SLC22A3 SLC30A4 SLC41A1 SLC45A3 SLC4A4 SOX15 SOX7 SPAG6 SPDEF SPON2 ST6GALNAC4 ST8SIA1 STAB2 STEAP1 STEAP2 STEAP4 SYTL4 TAOK3 TAS2R13 TBPL1 THRB TIMP3 TMC5 TMT1B TMTC2 TNFAIP2 TNFRSF19 TNFSF4 TOX3 TRAF5 TRIM36 TSC22D3 TSNAXIP1 TSPAN12 UBE2E3 UGT2B10 UGT2B7 UTRN UTS2 VGLL4 VSIG8 VTCN1 VWA5B2 WIPF3 WNT5A ZC3H12A ZMIZ1 ZNF319 ZNF570

Column: celldisc201641-s4.xls-Both_Up_1_5Down_0_67P_0_05-Unnamed_9
Caption: Click here for additional data file
Genes (235): ACR ACSL3 ADGRA2 ADGRF3 AGMAT AGR2 ANKRD29 AOC1 APOD ARHGAP28 ASRGL1 ATAD3C ATP10B ATP13A4 ATP8A2 BARX2 BEND4 BOC C1orf116 C3orf80 C9orf152 CA11 CAB39L CACNA1E CACNA2D4 CACNG4 CAP2 CAPN8 CARTPT CCDC141 CCL20 CCND2 CD274 CD4 CDH23 CDH5 CENPN CERK CFHR4 CHGB CHPT1 CHRNA2 CHST1 CHST2 CNKSR3 CREB3L4 DACT1 DDC DDR2 DEFB132 DEUP1 DHRS7 DNAAF1 DNAI1 DNAJC12 DNAJC5B DSEL EFHC2 EFNB2 EIF1B ELL2 EML5 EML6 EMP3 EMX2 EPHA6 FAM110B FAM13A FAM177B FERMT2 FHAD1 FIBIN FLRT2 FOSL2 FOXD4 FOXF2 FRS3 FRY FSCN2 FST FXYD6 GALNTL6 GAP43 GCNT3 GGN GIPR GLYATL2 GNAI1 GPNMB GREB1 GRHL1 GSTA1 GUCY1A1 H2BC8 HEG1 HERC3 HHEX HMGCS2 HSD17B3 ICA1L IFIT2 IGFBP5 IL12A IL1RAPL1 IL36RN INPP4B JAG1 KCNA1 KCNA2 KCNS2 KIF13B KLF6 KRT14 KRT75 LAMA3 LAMP3 LFNG LIPF LRMDA LRRC31 LTBP1 MAF MAMLD1 MAPK10 MCCC2 MPP4 MT3 MUC15 MYH15 MYO3B MYO7A NAALADL2 NANOG NDP NEDD9 NKX2-1 NLRC5 NPC1 NR2F1 NTNG1 NTRK2 NXNL2 PAG1 PALM PBX3 PDE6A PDLIM5 PHF24 PILRA PIP5K1B PLCH1 PLEKHH1 PLGRKT PLSCR1 PMEPA1 PPM1L PRKG1 PRRT1 PRSS1 PRSS2 PRSS3 PTAFR PTGER3 PTPRH PYROXD2 RBP3 RDH11 RDX RHBDF2 RHOBTB3 RIMBP2 RLN2 RND3 RNF43 RPGRIP1 RWDD2A S100A14 S1PR3 SCNN1B SCNN1G SCUBE2 SEMA3A SEMA6D SGK1 SLC10A7 SLC22A13 SLC22A3 SLC30A4 SLC41A1 SLC45A3 SLC4A4 SOX15 SOX7 SPAG6 SPDEF SPON2 ST6GALNAC4 ST8SIA1 STAB2 STEAP1 STEAP2 STEAP4 SYTL4 TAOK3 TAS2R13 TBPL1 THRB TIMP3 TMC5 TMT1B TMTC2 TNFAIP2 TNFRSF19 TNFSF4 TOX3 TRAF5 TRIM36 TSC22D3 TSNAXIP1 TSPAN12 UBE2E3 UGT2B10 UGT2B7 UTRN UTS2 VGLL4 VSIG8 VTCN1 VWA5B2 WIPF3 WNT5A ZC3H12A ZMIZ1 ZNF319 ZNF570

Column: celldisc201641-s4.xls-Up_1_5XP_0_05-ID
Caption: Click here for additional data file
Genes (123): ACR ADGRA2 ADGRF3 AGMAT ANKRD29 ATAD3C ATP10B ATP13A4 BARX2 BOC C3orf80 CA11 CACNA1E CACNA2D4 CARTPT CCL20 CCND2 CD4 CDH23 CDH5 CERK CHST2 CNKSR3 DACT1 DDR2 DNAAF1 DNAI1 DNAJC5B EFHC2 EIF1B EML5 EML6 EMP3 EMX2 FAM13A FAM177B FIBIN FOSL2 FOXF2 FSCN2 FST FXYD6 GAP43 GCNT3 GLYATL2 GPNMB GRHL1 GSTA1 HEG1 HHEX ICA1L IGFBP5 IL12A KCNA1 KCNS2 KLF6 KRT75 LAMA3 LAMP3 LFNG LIPF LRRC31 LTBP1 MAMLD1 MPP4 MUC15 NANOG NDP NEDD9 NKAIN3 NKX2-1 NLRC5 NPC1 NR2F1 NTRK2 PDE6A PILRA PIP5K1B PLCH1 PLEKHG7 PLSCR1 PPM1L PRRT1 PRSS1 PRSS2 PRSS3 PTAFR PTPRH RBP3 RDX RHBDF2 RHOBTB3 RIMBP2 RNF43 RPGRIP1 S100A14 S1PR3 SCNN1B SCNN1G SCUBE2 SEMA3A SLC22A13 SOX15 SOX7 ST6GALNAC4 STAB2 TAS2R13 TBPL1 TIMP3 TMC5 TMT1B TNFAIP2 TOX3 TRAF5 TSNAXIP1 UGT2B10 UGT2B7 UTS2 VGLL4 VTCN1 VWA5B2 WIPF3 WNT5A

Column: celldisc201641-s4.xls-Up_1_5XP_0_05-Approved_symbol
Caption: Click here for additional data file
Genes (122): ACR ADGRA2 ADGRF3 AGMAT ANKRD29 ATAD3C ATP10B ATP13A4 BARX2 BOC C3orf80 CA11 CACNA1E CACNA2D4 CARTPT CCL20 CCND2 CD4 CDH23 CDH5 CERK CHST2 CNKSR3 DACT1 DDR2 DNAAF1 DNAI1 DNAJC5B EFHC2 EIF1B EML5 EML6 EMP3 EMX2 FAM13A FAM177B FIBIN FOSL2 FOXF2 FSCN2 FST FXYD6 GAP43 GCNT3 GLYATL2 GPNMB GRHL1 GSTA1 HEG1 HHEX ICA1L IGFBP5 IL12A KCNA1 KCNS2 KLF6 KRT75 LAMA3 LAMP3 LFNG LIPF LRRC31 LTBP1 MAMLD1 MPP4 MUC15 NANOG NDP NEDD9 NKX2-1 NLRC5 NPC1 NR2F1 NTRK2 PDE6A PILRA PIP5K1B PLCH1 PLEKHG7 PLSCR1 PPM1L PRRT1 PRSS1 PRSS2 PRSS3 PTAFR PTPRH RBP3 RDX RHBDF2 RHOBTB3 RIMBP2 RNF43 RPGRIP1 S100A14 S1PR3 SCNN1B SCNN1G SCUBE2 SEMA3A SLC22A13 SOX15 SOX7 ST6GALNAC4 STAB2 TAS2R13 TBPL1 TIMP3 TMC5 TMT1B TNFAIP2 TOX3 TRAF5 TSNAXIP1 UGT2B10 UGT2B7 UTS2 VGLL4 VTCN1 VWA5B2 WIPF3 WNT5A

Column: celldisc201641-s4.xls-Up_1_5XP_0_05-HGNC_ID
Caption: Click here for additional data file
Genes (123): ACR ADGRA2 ADGRF3 AGMAT ANKRD29 ATAD3C ATP10B ATP13A4 BARX2 BOC C3orf80 CA11 CACNA1E CACNA2D4 CARTPT CCL20 CCND2 CD4 CDH23 CDH5 CERK CHST2 CNKSR3 DACT1 DDR2 DNAAF1 DNAI1 DNAJC5B EFHC2 EIF1B EML5 EML6 EMP3 EMX2 FAM13A FAM177B FIBIN FOSL2 FOXF2 FSCN2 FST FXYD6 GAP43 GCNT3 GLYATL2 GPNMB GRHL1 GSTA1 H2BC8 HEG1 HHEX ICA1L IGFBP5 IL12A KCNA1 KCNS2 KLF6 KRT75 LAMA3 LAMP3 LFNG LIPF LRRC31 LTBP1 MAMLD1 MPP4 MUC15 NANOG NDP NEDD9 NKX2-1 NLRC5 NPC1 NR2F1 NTRK2 PDE6A PHF24 PILRA PIP5K1B PLCH1 PLSCR1 PPM1L PRRT1 PRSS1 PRSS2 PRSS3 PTAFR PTPRH RBP3 RDX RHBDF2 RHOBTB3 RIMBP2 RNF43 RPGRIP1 S100A14 S1PR3 SCNN1B SCNN1G SCUBE2 SEMA3A SLC22A13 SOX15 SOX7 ST6GALNAC4 STAB2 TAS2R13 TBPL1 TIMP3 TMC5 TMT1B TNFAIP2 TOX3 TRAF5 TSNAXIP1 UGT2B10 UGT2B7 UTS2 VGLL4 VTCN1 VWA5B2 WIPF3 WNT5A

Column: celldisc201641-s4.xls-Down_0_67P_0_05-ID
Caption: Click here for additional data file
Genes (112): ACSL3 AGR2 APOD ARHGAP28 ASRGL1 ATP8A2 BEND4 C1orf116 C9orf152 CAB39L CACNG4 CAP2 CAPN8 CCDC141 CD274 CENPN CFHR4 CHGB CHPT1 CHRNA2 CHST1 CREB3L4 DDC DEFB132 DEUP1 DHRS7 DNAJC12 DSEL EFNB2 ELL2 EPHA6 FAM110B FERMT2 FHAD1 FLRT2 FOXD4 FRS3 FRY GALNTL6 GGN GIPR GNAI1 GREB1 GUCY1A1 HERC3 HMGCS2 HSD17B3 IFIT2 IL1RAPL1 IL36RN INPP4B JAG1 KCNA2 KIF13B KRT14 LRMDA MAF MAPK10 MCCC2 MT3 MYH15 MYO3B MYO7A NAALADL2 NTNG1 NXNL2 PAG1 PALM PBX3 PDLIM5 PLEKHH1 PLGRKT PMEPA1 PRKG1 PTGER3 PYROXD2 RDH11 RLN2 RND3 RWDD2A SEMA6D SGK1 SLC10A7 SLC22A3 SLC30A4 SLC41A1 SLC45A3 SLC4A4 SPAG6 SPDEF SPON2 ST8SIA1 STEAP1 STEAP2 STEAP4 SYTL4 TAOK3 TARP THRB TMTC2 TNFRSF19 TNFSF4 TRIM36 TSC22D3 TSPAN12 UBE2E3 UTRN VSIG8 ZC3H12A ZMIZ1 ZNF319 ZNF570

Column: celldisc201641-s4.xls-Down_0_67P_0_05-Approved_symbol; celldisc201641-s4.xls-Down_0_67P_0_05-HGNC_ID
Caption: Click here for additional data file
Genes (112): ACSL3 AGR2 AOC1 APOD ARHGAP28 ASRGL1 ATP8A2 BEND4 C1orf116 C9orf152 CAB39L CACNG4 CAP2 CAPN8 CCDC141 CD274 CENPN CFHR4 CHGB CHPT1 CHRNA2 CHST1 CREB3L4 DDC DEFB132 DEUP1 DHRS7 DNAJC12 DSEL EFNB2 ELL2 EPHA6 FAM110B FERMT2 FHAD1 FLRT2 FOXD4 FRS3 FRY GALNTL6 GGN GIPR GNAI1 GREB1 GUCY1A1 HERC3 HMGCS2 HSD17B3 IFIT2 IL1RAPL1 IL36RN INPP4B JAG1 KCNA2 KIF13B KRT14 LRMDA MAF MAPK10 MCCC2 MT3 MYH15 MYO3B MYO7A NAALADL2 NTNG1 NXNL2 PAG1 PALM PBX3 PDLIM5 PLEKHH1 PLGRKT PMEPA1 PRKG1 PTGER3 PYROXD2 RDH11 RLN2 RND3 RWDD2A SEMA6D SGK1 SLC10A7 SLC22A3 SLC30A4 SLC41A1 SLC45A3 SLC4A4 SPAG6 SPDEF SPON2 ST8SIA1 STEAP1 STEAP2 STEAP4 SYTL4 TAOK3 THRB TMTC2 TNFRSF19 TNFSF4 TRIM36 TSC22D3 TSPAN12 UBE2E3 UTRN VSIG8 ZC3H12A ZMIZ1 ZNF319 ZNF570

Column: celldisc201641-s6.xls-Up_1_5_and_Down_0_67_P_0_05-Unnamed_9
Caption: Click here for additional data file
Genes (570): A2ML1 ABCC6 ACD ACER3 ACR ACSL5 ACSM3 ADAM12 ADAMTS1 ADAMTS5 ADGRL3 ADORA1 AGBL3 AGMAT AGR2 AHNAK AKR1C1 AKR1C2 AKR1C3 ANLN APCDD1 APOBEC3B APOL4 ARG2 ARHGAP11A ARHGAP29 ARHGAP6 ARID5B ARL4A ARMCX4 ASF1B ASPH ASPM ASZ1 ATAD5 ATP10B ATP11A ATP1B1 ATP8A1 AURKA AURKB AZGP1 B3GNT6 BARX2 BASP1 BCAS1 BCHE BCL2L12 BIRC3 BIRC5 BLM BMP6 BRCA1 BRDT BST2 BUB1 BUB1B C1orf115 C6orf118 CA8 CAB39L CADPS2 CALD1 CAMK2N1 CAMKK1 CAP2 CAPN5 CARMIL2 CARTPT CC2D2B CCDC170 CCDC85A CCNA2 CCNB1 CCNB2 CCND2 CD177 CD274 CD36 CDC20 CDC25B CDC25C CDC45 CDC6 CDCA3 CDCA4 CDCA5 CDCA7 CDCA8 CDH18 CDK1 CDK17 CDKN2B CDKN3 CELF5 CENPA CENPE CENPF CENPH CENPI CENPK CENPM CENPP CENPU CEP55 CERCAM CFAP43 CIP2A CIT CKAP2L CKMT1A CKMT1B CKS1B CKS2 CLDN11 CLMN CLSPN CMAS CNTN3 CNTNAP2 COL17A1 COLEC12 COLQ CP CPA6 CSMD1 CTSV CTTNBP2 CXCR4 CYP39A1 CYP4B1 CYREN CYRIA DAB1 DACH1 DAPK1 DBF4 DDIAS DDR2 DEFB132 DENND1B DENND5A DEPDC1 DEPDC1B DEPTOR DHRS2 DIAPH3 DLGAP5 DNAAF11 DNAH5 DNAH8 DNASE1L3 DNASE2B DOCK10 DOK1 DRC10 DSC1 DSEL DTL DTX4 DYNC2I2 E2F7 E2F8 ECT2 EDA EFHC2 EFNA2 EFNB2 EHF EIF1B ENDOD1 EPHA6 EPHB1 ERCC6L ERVMER34-1 ESCO2 ESPL1 EXO1 EXPH5 FA2H FAM111B FAM135A FAM13A FAM81A FANCD2 FANCI FAT1 FEN1 FGFRL1 FHOD3 FIGN FKBP1A FLRT2 FOLR1 FOS FOSL2 FOXF2 FOXM1 FRAS1 FXYD6 FZD4 GAB3 GAL GAS2L3 GASK1B GCLC GCNT2 GINS1 GINS2 GINS3 GINS4 GLYATL2 GNAI1 GNAO1 GPC6 GPR137C GPR158 GPSM2 GRHL1 GRIA3 GTSE1 H1-10 H1-4 H1-5 H2AC11 H2AC13 H2AC14 H2AC16 H2AC20 H2AC21 H2AX H2BC14 H3C1 H3C11 H3C2 H4C3 HASPIN HAUS4 HERC3 HERC5 HJURP HK2 HLX HMGB2 HMMR HOXB5 HOXD13 HPSE HS6ST2 HSPB8 ID1 ID2 ID3 IFI44 IFI6 IFIT1 IFIT2 IGF1R IGF2R IGFBP5 IL1R1 IL27RA IL32 INPP4B IQGAP3 IYD JAG1 JAK2 JDP2 KALRN KCNJ12 KCNMA1 KIF11 KIF14 KIF15 KIF18B KIF20A KIF20B KIF23 KIF24 KIF2C KIF4A KIF5C KIFC1 KLF8 KLHL1 KNG1 KNL1 KRT75 KRTAP5-9 LAMP3 LBR LCN2 LCP1 LFNG LHX9 LINGO1 LIPH LMNB1 LMO2 LMO4 LOXL3 LRRC8C LTN1 LUZP2 MAD2L1 MAF MAGEA10 MAN1A1 MANEA MAP2 MAPK10 MATN2 MB21D2 MBNL2 MCM10 MCM4 MCM5 MCM7 MELK MEST MFSD2A MID1 MKI67 MND1 MNS1 MTARC1 MTFR2 MYBL1 MYBL2 MYC MYCBP2 MYH7B MYLK MYO7A NAGS NANOG NAV2 NCAM1 NCAPG NCAPH NDC80 NEDD9 NEIL3 NEK2 NEURL1B NFIB NLRP4 NMU NOSTRIN NR2F1 NRG3 NRXN1 NT5DC2 NT5DC3 NTRK2 NUDT1 NUDT4 NUF2 NUSAP1 NUTM2A NXT1 OAF ORC1 OSR2 P2RX2 PAPPA PAX1 PBK PCDH15 PCDHB13 PCDHB14 PCDHGA4 PCDHGA5 PCDHGB2 PCDHGB3 PCLAF PCLO PCSK5 PDE10A PDE7B PDLIM5 PGR PHLDA1 PIK3IP1 PIMREG PITPNM3 PKIA PLA2G4E PLD1 PLEKHH1 PLEKHH2 PLK1 PLK4 PPARG PPP1R14B PRC1 PREX2 PRIM1 PRIM2 PRR11 PRR15L PRSS2 PTCH1 PTGFR PTTG1 PYROXD2 QSOX1 RAB27B RAB3B RACGAP1 RAD51AP1 RAI2 RAMP1 RAPGEF4 RASL11B RCCD1 RDH12 RDX RET RFC3 RFPL4A RGPD3 RGS2 RHOU RIPOR2 RLN1 RLN2 RMI2 RNASE1 RNASEH2A RNASEH2B RND3 RNF144B RNF43 RPGRIP1 RRM2 RTKN2 RUMY2 RUMY4 S100A10 S1PR3 SACK1D SAMD5 SAMD9 SCNN1B SCNN1G SCUBE2 SDK2 SEC31B SEMA3C SEMA6D SERPINI1 SFRP1 SFXN5 SGO1 SGO2 SGPP2 SHC3 SHC4 SHCBP1 SI SKA3 SLC22A23 SLC25A18 SLC30A4 SLC44A3 SLC4A4 SLC5A1 SLC6A19 SLC9A7 SLITRK3 SLPI SMC4 SNAP91 SNPH SNTB1 SOD3 SOX7 SOX8 SPAG5 SPARCL1 SPDL1 SPDYE8 SPON2 SRGAP3 SRPX2 ST6GALNAC4 ST8SIA1 STAB2 STIL STING1 STMN1 STON2 SUSD2 SYDE2 SYT13 SYT2 TACC3 TBC1D31 TCP11L1 TCTN2 TENM2 TEX9 TFF1 THBD THBS1 THSD4 TIAM1 TICRR TIMP3 TK1 TMC5 TMEM140 TMEM144 TMEM37 TMEM74B TMPO TNFAIP2 TNFRSF12A TNFRSF21 TNFSF15 TNIK TNS3 TOP2A TOX3 TPX2 TRAK2 TRIM47 TRIP13 TROAP TRPM3 TTK TTR TYRP1 UAP1 UBE2C UBE2E3 UBE2QL1 UBE2S UBE2T UGT2B11 UGT2B17 UHRF1 UNC5B UNC80 USP43 UTRN UTS2 VAV3 VGLL4 VIPR2 VPS13A WDR76 WNK3 WNT10A WNT5A ZC3H12A ZDHHC14 ZFHX2 ZIC2 ZNF208 ZNF354C ZNF367 ZNF676 ZNF844 ZNF860 ZSCAN4 ZWILCH ZWINT

Column: celldisc201641-s6.xls-Up_1_5_and_Down_0_67_P_0_05-Unnamed_10
Caption: Click here for additional data file
Genes (573): A2ML1 ABCC6 ACD ACER3 ACR ACSL5 ACSM3 ADAM12 ADAMTS1 ADAMTS5 ADGRL3 ADORA1 AGBL3 AGMAT AGR2 AHNAK AKR1C1 AKR1C2 AKR1C3 ANLN APCDD1 APOBEC3B APOL4 ARG2 ARHGAP11A ARHGAP29 ARHGAP6 ARID5B ARL4A ARMCX4 ASF1B ASPH ASPM ASZ1 ATAD5 ATP10B ATP11A ATP1B1 ATP8A1 AURKA AURKB AZGP1 B3GNT6 BARX2 BASP1 BCAS1 BCHE BCL2L12 BIRC3 BIRC5 BLM BMP6 BRCA1 BRDT BST2 BUB1 BUB1B C1orf115 C6orf118 CA8 CAB39L CADPS2 CALD1 CAMK2N1 CAMKK1 CAP2 CAPN5 CARMIL2 CARTPT CCDC170 CCDC85A CCNA2 CCNB1 CCNB2 CCND2 CD177 CD274 CD36 CDC20 CDC25B CDC25C CDC45 CDC6 CDCA3 CDCA4 CDCA5 CDCA7 CDCA8 CDH18 CDK1 CDK17 CDKN2B CDKN3 CELF5 CENPA CENPE CENPF CENPH CENPI CENPK CENPM CENPP CENPU CEP55 CERCAM CFAP43 CIP2A CIT CKAP2L CKMT1A CKMT1B CKS1B CKS2 CLDN11 CLMN CLSPN CMAS CNTN3 CNTNAP2 COL17A1 COLEC12 COLQ CP CPA6 CSMD1 CTSV CTTNBP2 CXCR4 CYP39A1 CYP4B1 CYREN CYRIA DAB1 DACH1 DAPK1 DBF4 DDIAS DDR2 DEFB132 DENND1B DENND5A DEPDC1 DEPDC1B DEPTOR DHRS2 DIAPH3 DLGAP5 DNAAF11 DNAH5 DNAH8 DNASE1L3 DNASE2B DOCK10 DOK1 DRC10 DSC1 DSEL DTL DTX4 DYNC2I2 E2F7 E2F8 ECT2 EDA EFHC2 EFNA2 EFNB2 EHF EIF1B ENDOD1 EPHA6 EPHB1 ERCC6L ERVMER34-1 ESCO2 ESPL1 EXO1 EXPH5 FA2H FAM111B FAM135A FAM13A FAM81A FANCD2 FANCI FAT1 FEN1 FGFRL1 FHOD3 FIGN FKBP1A FLRT2 FOLR1 FOS FOSL2 FOXF2 FOXM1 FRAS1 FXYD6 FZD4 GAB3 GAL GAS2L3 GASK1B GCLC GCNT2 GINS1 GINS2 GINS3 GINS4 GLYATL2 GNAI1 GNAO1 GPC6 GPR137C GPR158 GPSM2 GRHL1 GRIA3 GTSE1 H1-10 H1-4 H1-5 H2AC11 H2AC13 H2AC14 H2AC16 H2AC20 H2AC21 H2AX H2BC14 H2BC4 H2BC7 H3C1 H3C11 H3C2 H4C3 HASPIN HAUS4 HERC3 HERC5 HJURP HK2 HLX HMGB2 HMMR HOXB5 HOXD13 HPSE HS6ST2 HSPB8 ID1 ID2 ID3 IFI44 IFI6 IFIT1 IFIT2 IGF1R IGF2R IGFBP5 IL1R1 IL27RA IL32 INPP4B IQGAP3 IYD JAG1 JAK2 JDP2 KALRN KCNJ12 KCNMA1 KIF11 KIF14 KIF15 KIF18B KIF20A KIF20B KIF23 KIF24 KIF2C KIF4A KIF5C KIFC1 KLF8 KLHL1 KNG1 KNL1 KRT75 KRTAP5-9 LAMP3 LBR LCN2 LCP1 LFNG LHX9 LINGO1 LIPH LMNB1 LMO2 LMO4 LOXL3 LRRC8C LTN1 LUZP2 MAD2L1 MAF MAGEA10 MAN1A1 MANEA MAP2 MAPK10 MATN2 MB21D2 MBNL2 MCM10 MCM4 MCM5 MCM7 MELK MEST MFSD2A MID1 MKI67 MND1 MNS1 MTARC1 MTFR2 MYBL1 MYBL2 MYC MYCBP2 MYH7B MYLK MYO7A NAGS NANOG NAV2 NCAM1 NCAPG NCAPH NDC80 NEDD9 NEIL3 NEK2 NEURL1B NFIB NLRP4 NMU NOSTRIN NR2F1 NRG3 NRXN1 NT5DC2 NT5DC3 NTRK2 NUDT1 NUDT4 NUF2 NUSAP1 NUTM2A NXT1 OAF ORC1 OSR2 P2RX2 PALS2 PAPPA PAX1 PBK PCDH15 PCDHB13 PCDHB14 PCDHGA4 PCDHGA5 PCDHGB2 PCDHGB3 PCLAF PCLO PCSK5 PDE10A PDE7B PDLIM5 PGR PHLDA1 PIK3IP1 PIMREG PITPNM3 PKIA PLA2G4E PLD1 PLEKHH1 PLEKHH2 PLK1 PLK4 PPARG PPP1R14B PRC1 PREX2 PRIM1 PRIM2 PRR11 PRR15L PRSS2 PTCH1 PTGFR PTTG1 PYROXD2 QSOX1 RAB27B RAB3B RACGAP1 RAD51AP1 RAI2 RAMP1 RAPGEF4 RASL11B RCCD1 RDH12 RDX RET RFC3 RFPL4A RGPD3 RGS2 RHOU RIPOR2 RLN1 RLN2 RMI2 RNASE1 RNASEH2A RNASEH2B RND3 RNF144B RNF43 RPGRIP1 RRM2 RTKN2 RUMY2 RUMY4 S100A10 S1PR3 SACK1D SAMD5 SAMD9 SCNN1B SCNN1G SCUBE2 SDK2 SEC31B SEMA3C SEMA6D SERPINI1 SFRP1 SFXN5 SGO1 SGO2 SGPP2 SHC3 SHC4 SHCBP1 SI SKA3 SLC22A23 SLC25A18 SLC30A4 SLC44A3 SLC4A4 SLC5A1 SLC6A19 SLC9A7 SLITRK3 SLPI SMC4 SNAP91 SNPH SNTB1 SOD3 SOX7 SOX8 SPAG5 SPARCL1 SPDL1 SPDYE8 SPON2 SRGAP3 SRPX2 ST6GALNAC4 ST8SIA1 STAB2 STIL STING1 STMN1 STON2 STYXL2 SUSD2 SYDE2 SYT13 SYT2 TACC3 TBC1D31 TCP11L1 TCTN2 TENM2 TEX9 TFF1 THBD THBS1 THSD4 TIAM1 TICRR TIMP3 TK1 TMC5 TMEM140 TMEM144 TMEM37 TMEM74B TMPO TNFAIP2 TNFRSF12A TNFRSF21 TNFSF15 TNIK TNS3 TOP2A TOX3 TPX2 TRAK2 TRIM47 TRIP13 TROAP TRPM3 TTK TTR TYRP1 UAP1 UBE2C UBE2E3 UBE2QL1 UBE2S UBE2T UGT2B11 UGT2B17 UHRF1 UNC5B UNC80 USP43 UTRN UTS2 VAV3 VGLL4 VIPR2 VPS13A WDR76 WNK3 WNT10A WNT5A ZC3H12A ZDHHC14 ZFHX2 ZIC2 ZNF208 ZNF354C ZNF367 ZNF676 ZNF844 ZNF860 ZSCAN4 ZWILCH ZWINT

Column: celldisc201641-s6.xls-Up_1_5P_0_05-ID
Caption: Click here for additional data file
Genes (329): ACD ACR ACSL5 ACSM3 ADAM12 ADGRL3 ADORA1 ANLN APOBEC3B ARHGAP11A ARMCX4 ASF1B ASPH ASPM ATAD5 ATP10B AURKA AURKB BARX2 BCL2L12 BIRC5 BLM BRCA1 BUB1 BUB1B C1orf115 CA8 CADPS2 CAMK2N1 CAMKK1 CARMIL2 CARTPT CCDC170 CCDC85A CCNA2 CCNB1 CCNB2 CCND2 CD36 CDC20 CDC25B CDC25C CDC45 CDC6 CDCA3 CDCA4 CDCA5 CDCA7 CDCA8 CDK1 CDKN3 CENPA CENPE CENPF CENPH CENPI CENPK CENPM CENPP CENPU CEP55 CERCAM CFAP43 CIP2A CIT CKAP2L CKMT1A CKMT1B CKS1B CKS2 CLSPN CNTNAP2 COL17A1 CPA6 CTSV CTTNBP2 CXCR4 DBF4 DDIAS DDR2 DENND5A DEPDC1 DEPDC1B DEPTOR DHRS2 DIAPH3 DLGAP5 DNAAF11 DNAH5 DNASE1L3 DOK1 DRC10 DTL DTX4 DYNC2I2 E2F7 E2F8 ECT2 EFHC2 EFNA2 EHF EIF1B ERCC6L ERVMER34-1 ESCO2 ESPL1 EXO1 FA2H FAM111B FAM13A FAM81A FANCD2 FANCI FEN1 FHOD3 FKBP1A FOLR1 FOSL2 FOXF2 FOXM1 FXYD6 GAL GAS2L3 GINS1 GINS2 GINS3 GINS4 GLYATL2 GPSM2 GRHL1 GTSE1 H1-10 H1-4 H1-5 H2AC11 H2AC13 H2AC14 H2AC16 H2AC20 H2AC21 H2AX H2BC14 H3C1 H3C11 H3C2 H4C3 HASPIN HAUS4 HERC5 HJURP HK2 HLX HMGB2 HMMR HOXD13 HPSE IGF1R IGFBP5 IL27RA IQGAP3 KALRN KCNJ12 KIF11 KIF14 KIF15 KIF18B KIF20A KIF20B KIF23 KIF24 KIF2C KIF4A KIFC1 KNL1 KRT75 LAMP3 LBR LFNG LINGO1 LMNB1 LMO2 LMO4 LOXL3 LRRC8C MAD2L1 MCM10 MCM4 MCM5 MCM7 MELK MEST MFSD2A MKI67 MND1 MNS1 MTARC1 MTFR2 MYBL1 MYBL2 MYC MYLK NAGS NANOG NAV2 NCAPG NCAPH NDC80 NEDD9 NEIL3 NEK2 NEURL1B NKAIN3 NMU NR2F1 NT5DC2 NT5DC3 NTRK2 NUDT1 NUDT4 NUF2 NUSAP1 NXT1 OAF ORC1 PAPPA PAX1 PBK PCLAF PDE7B PGR PHLDA1 PIMREG PITPNM3 PLEKHH2 PLK1 PLK4 PPP1R14B PRC1 PREX2 PRIM1 PRIM2 PRR11 PRSS2 PTTG1 RACGAP1 RAD51AP1 RAPGEF4 RASL11B RCCD1 RDX RFC3 RMI2 RNASE1 RNASEH2A RNASEH2B RNF43 RRM2 RTKN2 RUMY2 RUMY4 S1PR3 SACK1D SCNN1B SCNN1G SCUBE2 SFRP1 SGO1 SGO2 SGPP2 SHC3 SHCBP1 SKA3 SLC5A1 SLPI SMC4 SNPH SNTB1 SOX7 SOX8 SPAG5 SPARCL1 SPDL1 ST6GALNAC4 STAB2 STIL STING1 STMN1 SYT13 TACC3 TBC1D31 TCP11L1 TCTN2 TEX9 TFF1 TIAM1 TICRR TIMP3 TK1 TMC5 TMEM37 TMEM74B TMPO TNFAIP2 TNS3 TOP2A TOX3 TPX2 TRAK2 TRIM47 TRIP13 TROAP TTK UAP1 UBE2C UBE2S UBE2T UGT2B11 UHRF1 UNC5B UTS2 VAV3 VGLL4 WDR76 WNT10A WNT5A ZNF354C ZNF367 ZWILCH ZWINT

Column: celldisc201641-s6.xls-Up_1_5P_0_05-Approved_symbol
Caption: Click here for additional data file
Genes (328): ACD ACR ACSL5 ACSM3 ADAM12 ADGRL3 ADORA1 ANLN APOBEC3B ARHGAP11A ARMCX4 ASF1B ASPH ASPM ATAD5 ATP10B AURKA AURKB BARX2 BCL2L12 BIRC5 BLM BRCA1 BUB1 BUB1B C1orf115 CA8 CADPS2 CAMK2N1 CAMKK1 CARMIL2 CARTPT CCDC170 CCDC85A CCNA2 CCNB1 CCNB2 CCND2 CD36 CDC20 CDC25B CDC25C CDC45 CDC6 CDCA3 CDCA4 CDCA5 CDCA7 CDCA8 CDK1 CDKN3 CENPA CENPE CENPF CENPH CENPI CENPK CENPM CENPP CENPU CEP55 CERCAM CFAP43 CIP2A CIT CKAP2L CKMT1A CKMT1B CKS1B CKS2 CLSPN CNTNAP2 COL17A1 CPA6 CTSV CTTNBP2 CXCR4 DBF4 DDIAS DDR2 DENND5A DEPDC1 DEPDC1B DEPTOR DHRS2 DIAPH3 DLGAP5 DNAAF11 DNAH5 DNASE1L3 DOK1 DRC10 DTL DTX4 DYNC2I2 E2F7 E2F8 ECT2 EFHC2 EFNA2 EHF EIF1B ERCC6L ERVMER34-1 ESCO2 ESPL1 EXO1 FA2H FAM111B FAM13A FAM81A FANCD2 FANCI FEN1 FHOD3 FKBP1A FOLR1 FOSL2 FOXF2 FOXM1 FXYD6 GAL GAS2L3 GINS1 GINS2 GINS3 GINS4 GLYATL2 GPSM2 GRHL1 GTSE1 H1-10 H1-4 H1-5 H2AC11 H2AC13 H2AC14 H2AC16 H2AC20 H2AC21 H2AX H2BC14 H3C1 H3C11 H3C2 H4C3 HASPIN HAUS4 HERC5 HJURP HK2 HLX HMGB2 HMMR HOXD13 HPSE IGF1R IGFBP5 IL27RA IQGAP3 KALRN KCNJ12 KIF11 KIF14 KIF15 KIF18B KIF20A KIF20B KIF23 KIF24 KIF2C KIF4A KIFC1 KNL1 KRT75 LAMP3 LBR LFNG LINGO1 LMNB1 LMO2 LMO4 LOXL3 LRRC8C MAD2L1 MCM10 MCM4 MCM5 MCM7 MELK MEST MFSD2A MKI67 MND1 MNS1 MTARC1 MTFR2 MYBL1 MYBL2 MYC MYLK NAGS NANOG NAV2 NCAPG NCAPH NDC80 NEDD9 NEIL3 NEK2 NEURL1B NMU NR2F1 NT5DC2 NT5DC3 NTRK2 NUDT1 NUDT4 NUF2 NUSAP1 NXT1 OAF ORC1 PAPPA PAX1 PBK PCLAF PDE7B PGR PHLDA1 PIMREG PITPNM3 PLEKHH2 PLK1 PLK4 PPP1R14B PRC1 PREX2 PRIM1 PRIM2 PRR11 PRSS2 PTTG1 RACGAP1 RAD51AP1 RAPGEF4 RASL11B RCCD1 RDX RFC3 RMI2 RNASE1 RNASEH2A RNASEH2B RNF43 RRM2 RTKN2 RUMY2 RUMY4 S1PR3 SACK1D SCNN1B SCNN1G SCUBE2 SFRP1 SGO1 SGO2 SGPP2 SHC3 SHCBP1 SKA3 SLC5A1 SLPI SMC4 SNPH SNTB1 SOX7 SOX8 SPAG5 SPARCL1 SPDL1 ST6GALNAC4 STAB2 STIL STING1 STMN1 SYT13 TACC3 TBC1D31 TCP11L1 TCTN2 TEX9 TFF1 TIAM1 TICRR TIMP3 TK1 TMC5 TMEM37 TMEM74B TMPO TNFAIP2 TNS3 TOP2A TOX3 TPX2 TRAK2 TRIM47 TRIP13 TROAP TTK UAP1 UBE2C UBE2S UBE2T UGT2B11 UHRF1 UNC5B UTS2 VAV3 VGLL4 WDR76 WNT10A WNT5A ZNF354C ZNF367 ZWILCH ZWINT

Column: celldisc201641-s6.xls-Up_1_5P_0_05-HGNC_ID
Caption: Click here for additional data file
Genes (331): ACD ACR ACSL5 ACSM3 ADAM12 ADGRL3 ADORA1 ANLN APOBEC3B ARHGAP11A ARMCX4 ASF1B ASPH ASPM ATAD5 ATP10B AURKA AURKB BARX2 BCL2L12 BIRC5 BLM BRCA1 BUB1 BUB1B C1orf115 CA8 CADPS2 CAMK2N1 CAMKK1 CARMIL2 CARTPT CCDC170 CCDC85A CCNA2 CCNB1 CCNB2 CCND2 CD36 CDC20 CDC25B CDC25C CDC45 CDC6 CDCA3 CDCA4 CDCA5 CDCA7 CDCA8 CDK1 CDKN3 CENPA CENPE CENPF CENPH CENPI CENPK CENPM CENPP CENPU CEP55 CERCAM CFAP43 CIP2A CIT CKAP2L CKMT1A CKMT1B CKS1B CKS2 CLSPN CNTNAP2 COL17A1 CPA6 CTSV CTTNBP2 CXCR4 DBF4 DDIAS DDR2 DENND5A DEPDC1 DEPDC1B DEPTOR DHRS2 DIAPH3 DLGAP5 DNAAF11 DNAH5 DNASE1L3 DOK1 DRC10 DTL DTX4 DYNC2I2 E2F7 E2F8 ECT2 EFHC2 EFNA2 EHF EIF1B ERCC6L ERVMER34-1 ESCO2 ESPL1 EXO1 FA2H FAM111B FAM13A FAM81A FANCD2 FANCI FEN1 FHOD3 FKBP1A FOLR1 FOSL2 FOXF2 FOXM1 FXYD6 GAL GAS2L3 GINS1 GINS2 GINS3 GINS4 GLYATL2 GPSM2 GRHL1 GTSE1 H1-10 H1-4 H1-5 H2AC11 H2AC13 H2AC14 H2AC16 H2AC20 H2AC21 H2AX H2BC14 H2BC4 H2BC7 H3C1 H3C11 H3C2 H4C3 HASPIN HAUS4 HERC5 HJURP HK2 HLX HMGB2 HMMR HOXD13 HPSE IGF1R IGFBP5 IL27RA IQGAP3 KALRN KCNJ12 KIF11 KIF14 KIF15 KIF18B KIF20A KIF20B KIF23 KIF24 KIF2C KIF4A KIFC1 KNL1 KRT75 LAMP3 LBR LFNG LINGO1 LMNB1 LMO2 LMO4 LOXL3 LRRC8C MAD2L1 MCM10 MCM4 MCM5 MCM7 MELK MEST MFSD2A MKI67 MND1 MNS1 MTARC1 MTFR2 MYBL1 MYBL2 MYC MYLK NAGS NANOG NAV2 NCAPG NCAPH NDC80 NEDD9 NEIL3 NEK2 NEURL1B NMU NR2F1 NT5DC2 NT5DC3 NTRK2 NUDT1 NUDT4 NUF2 NUSAP1 NXT1 OAF ORC1 PALS2 PAPPA PAX1 PBK PCLAF PDE7B PGR PHLDA1 PIMREG PITPNM3 PLEKHH2 PLK1 PLK4 PPP1R14B PRC1 PREX2 PRIM1 PRIM2 PRR11 PRSS2 PTTG1 RACGAP1 RAD51AP1 RAPGEF4 RASL11B RCCD1 RDX RFC3 RMI2 RNASE1 RNASEH2A RNASEH2B RNF43 RRM2 RTKN2 RUMY2 RUMY4 S1PR3 SACK1D SCNN1B SCNN1G SCUBE2 SFRP1 SGO1 SGO2 SGPP2 SHC3 SHCBP1 SKA3 SLC5A1 SLPI SMC4 SNPH SNTB1 SOX7 SOX8 SPAG5 SPARCL1 SPDL1 ST6GALNAC4 STAB2 STIL STING1 STMN1 SYT13 TACC3 TBC1D31 TCP11L1 TCTN2 TEX9 TFF1 TIAM1 TICRR TIMP3 TK1 TMC5 TMEM37 TMEM74B TMPO TNFAIP2 TNS3 TOP2A TOX3 TPX2 TRAK2 TRIM47 TRIP13 TROAP TTK UAP1 UBE2C UBE2S UBE2T UGT2B11 UHRF1 UNC5B UTS2 VAV3 VGLL4 WDR76 WNT10A WNT5A ZNF354C ZNF367 ZWILCH ZWINT
